Gene lists read by software from the paper's tables and supplementary files (Rummagene). Names were converted to human gene symbols, whatever the organism studied; row order is not kept.

Genes (22): CLDN1, CLDN11, CLDN12, CLDN14, CLDN15, CLDN16, CLDN17, CLDN19, CLDN2, CLDN20, CLDN22, CLDN23, CLDN24, CLDN25, CLDN3, CLDN34, CLDN4, CLDN5, CLDN6, CLDN7, CLDN8, CLDN9
Column: ijmm-54-05-05424.nxml-Table_I-Gene

Genes (10): CLDN1, CLDN14, CLDN16, CLDN19, CLDN22, CLDN24, CLDN3, CLDN4, CLDN5, CLDN9
Column: ijmm-54-05-05424.nxml-Table_I-Alias

Paper: PMC11414526
